Source: Rummagene, which extracts columns of genes from supplementary tables. Genes are given as human symbols even where the study used another organism, and not in the table's order.

Genes (15): CD274, CD8A, CTLA4, CXCL10, CXCL9, GZMA, GZMB, HAVCR2, IDO1, IFNG, PDCD1, PDCD1LG2, PRF1, TBX2, TNF
Column: tcr-15-01-6-supplementary.pdf-3-ICG

Paper: PMC12885794
